Source: Rummagene, which extracts columns of genes from supplementary tables. Genes are given as human symbols even where the study used another organism, and not in the table's order.

Genes (11): SF3A3, EWSR1, LSM10, RPS19BP1, RBM14, SUMO2, SNRPE, HNRNPAB, IPO4, SUMO3, KPNA2
Column: jhd-11-jhd220538-s002.xlsx-Cluster_3-Unnamed_188
Caption: the functional consequence of the interaction. This Htt protein interaction data is compiled in **Supplementary Table 1**  Supplementary Table 1  Click here for additional data file

Genes (11): PRPF40A, SF3A3, IPO4, KPNA4, ALYREF, GTF2F2, KPNA2, HYPK, SATB1, SNRPE, IPO9
Column: jhd-11-jhd220538-s002.xlsx-Cluster_3-Unnamed_189
Caption: the functional consequence of the interaction. This Htt protein interaction data is compiled in **Supplementary Table 1**  Supplementary Table 1  Click here for additional data file

Genes (11): KPNA2, HNRNPAB, ALYREF, RBM8A, HSPA1B, SUMO3, EWSR1, SATB1, RPS19BP1, PRPF40A, SUMO2
Column: jhd-11-jhd220538-s002.xlsx-Cluster_3-Unnamed_190
Caption: the functional consequence of the interaction. This Htt protein interaction data is compiled in **Supplementary Table 1**  Supplementary Table 1  Click here for additional data file

Genes (11): HSPA1A, SF3A3, EWSR1, GTF2F2, SATB1, IPO4, SUMO3, TAF15, KPNA4, IPO9, HNRNPAB
Column: jhd-11-jhd220538-s002.xlsx-Cluster_3-Unnamed_191
Caption: the functional consequence of the interaction. This Htt protein interaction data is compiled in **Supplementary Table 1**  Supplementary Table 1  Click here for additional data file

Genes (10): UBL5, EWSR1, SF3A3, PRPF40A, ALYREF, KPNA4, SUMO2, HSPA1L, HSPA1B, RPS19BP1
Column: jhd-11-jhd220538-s002.xlsx-Cluster_3-Unnamed_192
Caption: the functional consequence of the interaction. This Htt protein interaction data is compiled in **Supplementary Table 1**  Supplementary Table 1  Click here for additional data file

Genes (10): IPO4, GTF2F2, HNRNPAB, IPO9, IPO7, HSPA1A, SUMO3, ALYREF, RPS19BP1, SF3A3
Column: jhd-11-jhd220538-s002.xlsx-Cluster_3-Unnamed_193
Caption: the functional consequence of the interaction. This Htt protein interaction data is compiled in **Supplementary Table 1**  Supplementary Table 1  Click here for additional data file

Genes (10): RBM14, HSPA1L, SUMO3, ALYREF, SUMO2, HSPA1B, GTF2F2, SOWAHC, PRPF40A, KPNA4
Column: jhd-11-jhd220538-s002.xlsx-Cluster_3-Unnamed_194
Caption: the functional consequence of the interaction. This Htt protein interaction data is compiled in **Supplementary Table 1**  Supplementary Table 1  Click here for additional data file

Genes (10): HNRNPAB, RPS19BP1, IPO7, UBL5, HYPK, SUMO3, HSPA1A, IPO4, KPNA4, SUMO2
Column: jhd-11-jhd220538-s002.xlsx-Cluster_3-Unnamed_195
Caption: the functional consequence of the interaction. This Htt protein interaction data is compiled in **Supplementary Table 1**  Supplementary Table 1  Click here for additional data file

Genes (10): KPNA4, GTF2F2, HSPA1L, RPS19BP1, RBM14, PRPF40A, UBL5, IPO4, HSPA1B, RBM8A
Column: jhd-11-jhd220538-s002.xlsx-Cluster_3-Unnamed_196
Caption: the functional consequence of the interaction. This Htt protein interaction data is compiled in **Supplementary Table 1**  Supplementary Table 1  Click here for additional data file

Genes (10): HSPA1A, RPS19BP1, PRPF40A, HNRNPAB, SUMO2, HYPK, IPO9, GTF2F2, IPO7, TAF15
Column: jhd-11-jhd220538-s002.xlsx-Cluster_3-Unnamed_197
Caption: the functional consequence of the interaction. This Htt protein interaction data is compiled in **Supplementary Table 1**  Supplementary Table 1  Click here for additional data file

Genes (9): RBM14, UBL5, IPO4, HSPA1B, HNRNPAB, GTF2F2, RBM8A, HSPA1L, SUMO2
Column: jhd-11-jhd220538-s002.xlsx-Cluster_3-Unnamed_198
Caption: the functional consequence of the interaction. This Htt protein interaction data is compiled in **Supplementary Table 1**  Supplementary Table 1  Click here for additional data file

Genes (9): HYPK, IPO7, IPO4, HSPA1A, IPO9, TAF15, PRPF40A, SUMO2, UBL5
Column: jhd-11-jhd220538-s002.xlsx-Cluster_3-Unnamed_199
Caption: the functional consequence of the interaction. This Htt protein interaction data is compiled in **Supplementary Table 1**  Supplementary Table 1  Click here for additional data file

Genes (8): HSPA1B, IPO4, HSPA1L, IPO9, RBM14, RBM8A, HNRNPAB, PRPF40A
Column: jhd-11-jhd220538-s002.xlsx-Cluster_3-Unnamed_200
Caption: the functional consequence of the interaction. This Htt protein interaction data is compiled in **Supplementary Table 1**  Supplementary Table 1  Click here for additional data file

Genes (8): HSPA1B, TAF15, PRPF40A, IPO7, UBL5, HNRNPAB, HSPA1A, HYPK
Column: jhd-11-jhd220538-s002.xlsx-Cluster_3-Unnamed_201
Caption: the functional consequence of the interaction. This Htt protein interaction data is compiled in **Supplementary Table 1**  Supplementary Table 1  Click here for additional data file

Genes (7): RBM8A, RBM14, HSPA1L, UBL5, HNRNPAB, HSPA1A, IPO9
Column: jhd-11-jhd220538-s002.xlsx-Cluster_3-Unnamed_202
Caption: the functional consequence of the interaction. This Htt protein interaction data is compiled in **Supplementary Table 1**  Supplementary Table 1  Click here for additional data file

Genes (7): IPO7, HYPK, IPO9, TAF15, HSPA1L, UBL5, HSPA1B
Column: jhd-11-jhd220538-s002.xlsx-Cluster_3-Unnamed_203
Caption: the functional consequence of the interaction. This Htt protein interaction data is compiled in **Supplementary Table 1**  Supplementary Table 1  Click here for additional data file

Genes (6): IPO7, RBM14, RBM8A, HSPA1B, IPO9, HSPA1A
Column: jhd-11-jhd220538-s002.xlsx-Cluster_3-Unnamed_204
Caption: the functional consequence of the interaction. This Htt protein interaction data is compiled in **Supplementary Table 1**  Supplementary Table 1  Click here for additional data file

Genes (6): HSPA1A, TAF15, HSPA1B, RBM14, HYPK, HSPA1L
Column: jhd-11-jhd220538-s002.xlsx-Cluster_3-Unnamed_205
Caption: the functional consequence of the interaction. This Htt protein interaction data is compiled in **Supplementary Table 1**  Supplementary Table 1  Click here for additional data file

Genes (5): HYPK, IPO7, HSPA1A, HSPA1L, RBM8A
Column: jhd-11-jhd220538-s002.xlsx-Cluster_3-Unnamed_206
Caption: the functional consequence of the interaction. This Htt protein interaction data is compiled in **Supplementary Table 1**  Supplementary Table 1  Click here for additional data file

Genes (5): IPO7, RBM14, HSPA1L, TAF15, RBM8A
Column: jhd-11-jhd220538-s002.xlsx-Cluster_3-Unnamed_207
Caption: the functional consequence of the interaction. This Htt protein interaction data is compiled in **Supplementary Table 1**  Supplementary Table 1  Click here for additional data file

Genes (2454): SPTA1, CLN8, ELAVL2, CHM, FLII, GNB1, P2RY1, RPL10A, PFN1, SLC9A7, PARN, MSI2, KIT, PIK3R1, HAUS5, MACO1, CTBP1, CTNND1, NDUFA10, ANP32E, RPL3, GIT1, SNRPD1, HERPUD1, RPL17, TPM1, EIF2AK2, ATP2B1, RPLP2, RELL2, RHOG, ARG1, ABCB6, NDUFS1, CUEDC2, RPL21, AHCY, NRBP1, AP2A1, NPFF, CNN1, MRPS18C, RDX, ARHGAP23, DNAJC3, HNRNPK, DIAPH3, TGFA, OGDH, H1-2, PIAS4, HDAC9, MPC1, RALGPS1, KIF5B, VAMP5, TBL3, GOLT1B, GBA1, ATP1A3, AATF, RAB3A, AMPH, JMY, TCP1, MLF2, SSR1, HOMER3, RPL12, PGAP1, PRKN, OPRM1, TPI1, DAAM1, CNEP1R1, PTPRE, CALCA, MYO1E, QPCT, ARL8A, FUS, KIF21B, DDAH2, FUT2, MDH1, MRPL58, RBM25, KRT14, HAUS3, S100B, CYFIP2, SNRPD3, RAP2B, WASF2, ATL1, BSG, GNG7, GAS2L1, PPP3CA, UBTF, SRSF5, BTRC, LRRC41, RPL27A, TRIP10, SLC35F3, HK2, UBAC2, DCAF10, RPS27A, GATAD2B, EVL, EIF3J, IQSEC2, H2AJ, OPALIN, SURF1, PPP1CB, NOB1, IL33, ELAVL4, ANXA2, MAPK8, MCOLN1, NDUFS7, RIGI, RGS4, EHD3, PRDX1, PSMD4, EIF3G, RPL23A, NDUFV1, ETFA, NDUFB8, PLEK2, KCNJ4, COPZ2, MAN1B1, HNRNPA1, PRKAG1, PDE2A, LAMB1, PURA, RANGAP1, AOC3, CTNNBL1, AP4B1, POLR1F, EPHA2, NARS1, RABAC1, RAPGEF4, CA4, NAP1L4, TTC21A, PROM1, NDUFA1, BNIP2, EPB41L3, ANXA1, CAP1, RPS3, UQCRFS1, LDB1, SYT7, ARFRP1, ALDOC, MYO1C, PSMC4, MYH2, HSP90B1, NDUFAB1, AUH, GABRB3, ADCY6, PTMS, RAB8A, YWHAG, PRKD1, PKN2, EEF1D, TP53, NDN, HDHD2, RPL19, FBH1, RAB43, PDLIM5, ACSL6, NOL4L, TCERG1, CTNNAL1, IL1RAPL2, MED27, LDHA, ARGLU1, IMMT, EIF5, PRPS2, SIRPA, USP38, ATP6V0A1, CCNL1, SPTBN1, LLGL2, NMRAL1, HMGN2, TSC22D4, USP25, TKT, SLC6A3, PRKAR2B, SGCD, ILF3, CCT6B, CORO6, RPTOR, TSLIG3A, CTPS1, HNRNPC, OGT, KRT78, MYH6, ABCB7, DYNLL2, PSMB8, MANF, LIN7C, PDE6D, NCAM1, ZDHHC9, CTSD, COX6A1, PRKCE, NOP16, SIRT6, SFXN1, DHX9, RPS15, RPS25, FNTA, RCN2, KPNA1, PET100, STT3A, SNAP91, COX6B1, EIF3L, SCAMP3, RPS23, AMPD1, UQCR10, COBLL1, MAP1A, PPP2CA, ADAM23, COX6C, MCCC2, NUP58, AHCTF1, KDM1A, FDX2, GABRG2, WDR77, SLC25A5, SIPA1, PHGDH, CHID1, WSB2, ADPRM, BANF1, CPE, SYT1, APBA2, FXR2, DCTN6, MAPT, RAE1, GRB2, ATXN3, PRKACA, CABLES1, PARD6G, LY6E, ATP5PD, CNOT12, PRKCD, LMNB2, AKT1, MT-ATP6, PRKCI, USP5, SRRT, RPL32, RPIA, B2M, REV1, DNAJC11, ANK2, TWF2, SLC26A6, NEU2, ORAI2, RBP1, ACADVL, RPL13, HCN1, MTMR1, TMEM115, GABARAPL1, ADAM22, FBXO2, FYB1, ATP1A1, RACK1, PRCP, PEAK1, CASP6, VMP1, NOMO1, SLC27A2, NEFM, RPUSD4, SPTB, FAM20B, SEC13, PRPF40A, HUWE1, GDA, MRTO4, LMAN2L, VDR, MT-ND4, UBAC1, RFC4, GPC4, GABRD, EXOC6B, DHX15, UCHL1, CYGB, DCX, RAB5A, EPS8, RNF181, UTP14A, SIRT2, GPN1, UBE2B, RAB10, EMC10, BIN1, RAB3D, PPP1R9B, ARF6, SYT10, TRPC4AP, HDAC3, RAC2, IFIT3, RBM19, HM13, ITGB1, SLC7A10, ARHGEF40, TCEA2, RPSA, G6PC3, APRT, ERGIC3, UNC13A, STK10, SUPT7L, NUDT4, CLK1, PHKA1, LYPD6B, TOMM22, MGST3, UQCRC1, SCAI, RANBP1, TUBB, PFKM, HADHB, EIF3I, DNM2, SLC23A2, BDH2, FXYD6, ARPC3, DVL3, HNRNPA2B1, CANX, ACTN4, CTNNBIP1, MYL12B, ABLIM1, VCAN, STMN1, ALKBH1, ALG14, BARD1, SAR1A, AKAP8, DNAJA3, GSN, CYCS, ACTC1, PRMT8, MT-CO1, ARHGEF9, SLC2A1, LRCH3, CYFIP1, KCNA4, LRWD1, RPL39, ATP5MF, RTN3, PGK1, CACYBP, TRIOBP, RPL22L1, WRAP53, SMOX, FMN1, NIFK, TXN2, HSPH1, PTPRK, SPG7, TFAP2A, SETBP1, CAD, RPL7A, DDT, GLB1, C8A, PALM2AKAP2, MTOR, DNAJC5, UBC, PEBP1, NDUFV2, CPT1A, CHMP5, ARPC5, TAF6, HNRNPH1, SLC7A14, MARCKS, NXT2, GGPS1, USO1, RASD2, MRPS34, SMDT1, KXD1, PCYT1A, LDHC, GALNS, DNAH12, AURKB, GALNT17, DYNLL1, RBM8A, MAP1B, IFIT1, CAMK2B, SRSF3, HNRNPUL1, ELOVL5, SFN, MRPS22, STIP1, HS6ST2, FIS1, GCSH, MRTFA, YBX3, SLC7A8, ATP6V0E1, DENND2A, NOM1, RPS8, MT2A, EIF4A2, DDX27, RAD23B, SLC16A1, MTCH1, AGAP2, RPS18, FUCA2, PRDX6, SPCS3, MCAT, NHSL3, SCYL3, SETD3, ACTR3, PSMD6, BAX, BCHE, TAL1, NCF1, NF2, CORO2A, TXNL4B, XPO5, WDR74, PYURF, ATP5F1C, DCTN4, HSD11B1, GAPDH, CSNK2B, EIF1B, NDUFB7, MYH11, CLDN11, TIMM9, ACE, NGDN, PARK7, ALDH1A2, DDX31, PRPF31, RCC1, SEC16A, DEGS1, GDI2, PTN, MBOAT7, LARS1, UQCRC2, ATP6V1F, CLASP1, GDAP1, STX2, STAU1, TUFM, TIMM50, RGS20, ACACA, NDUFA8, MPP2, HSPA8, EVI5, BAG3, ALDH3A2, DNER, UBE2V2, RAB35, AMFR, PRNP, SRPK2, CRYAB, CALM1, ZNF704, CHLSN, NTRK1, WFS1, PPP1R10, HNRNPLL, UBE2Q1, DLD, RBFOX3, KPNA2, LRCH4, ARMC8, TSN, SYK, ACAT1, TUBB8, PSMD8, B4GALT3, IL18, SLC32A1, CEP290, ERCC6L, ITGA2B, RXRG, DKC1, PFKP, HSPA1A, ATP5F1A, EZR, GRID2, UBA1, SLC1A3, PFN2, SPIN1, NR3C1, PPFIA3, SLC6A6, DNAJC18, GNA11, ARHGDIB, ATP5MK, RPL11, TUBB2B, MTHFD1, SIPA1L1, EML4, IMPA2, MYO5A, CLASP2, SBF1, RCOR3, FUBP1, PPP2CB, CIRBP, MT3, SLC44A2, PISD, GPD1, FTL, OPTN, NTM, PSMD7, PHF2, ENO2, ARHGAP25, GPX3, CTDNEP1, BCL2, HPCAL1, DPYSL5, CEP120, SERPINA9, CBLL1, BCAN, STRAP, PLCD4, RAB2A, SSR3, RPL4, RANBP10, GSPT1, HNRNPH2, FMNL3, AK1, RBM28, USP7, CUL5, SETD2, KLHL13, RIF1, FGF12, CDS2, ZNF706, DOCK1, CMSS1, MT-ND1, CDC26, FLNB, RPL23, ATF7IP, PRDX5, CHCHD4, NEDD1, ATP6V0A2, CACNG8, BLOC1S6, AGO2, VKORC1L1, SYN1, SLC39A7, CACNG3, SLC35A2, PIK3R3, CAPZA2, TRAPPC2, MED19, AP2M1, RALY, GULP1, CTDSP1, MOG, PPP1R12A, DPYSL4, DNM1L, MAPK1, OMG, DDX51, IGF2, BECN1, PTPRO, DYNLT3, STX7, IMP3, LUC7L, BCL2L13, PSMD14, REXO2, RPS16, SF3B5, GNAL, CNPY3, EIF4G1, FBXL3, GTF2I, MPHOSPH10, EPHA6, ACTBL2, TMEM237, NUCLEOLIN, HAUS4, CORO1C, DRAP1, ABCA13, CRYBA4, CDH3, PITPNC1, CCT3, REXO1, GABRA1, SEC63, CCN1, ATXN2L, APBB2, SMG7, ASPA, NR1H3, SLA, MOGS, PTP4A3, MAD2L1BP, GABARAP, VPS45, KAT7, KPNB1, NPEPL1, SPART, SYT5, BACC1, CNOT8, CACNA2D1, TSKS, PTPN6, AP2S1, RNF213, RPL37A, MAG, ACTR3B, MYL4, SKIC8, ECI1, PDPK1, ALYREF, TRAF6, GID8, GAP43, MAP2, TCF25, SRF, SUMO3, SRSF1, NDUFS2, GANC, PEX7, MAST2, KDM6A, ATP6V0D1, UBAP2L, H2BC26, SENP6, SLC6A7, DLGAP4, BTF3, ZDHHC17, SV2B, G3BP2, EIF3A, SHC1, ATXN7L3, BLZF1, ARF1, DDX1, TECR, GNL3, GTF2F2, FLOT1, COX5A, ZNF207, MRPL30, RPS10, SLC25A3, TUBB2A, ELAVL1, ZFYVE19, HSD17B7, MMP14, CHD8, HNRNPH3, ACADL, MAP4K4, ITPR2, STX1B, SNRPE, TPP2, FDPS, TAF15, NUP98, RCC1L, RPF2, THRAP3, HDAC4, PARD3, OTOF, LYN, TRIM28, FYN, ATG10, GNAS, UQCRH, TMEM51, DDOST, GLS2, CHMP4B, RAB8B, VPS26B, EPN1, EWSR1, DHX29, TOMM20, MCL1, PDHB, ATP6AP1, TUBA8, NAA15, PYGL, CNOT2, PYCARD, STX1A, PIGT, ATG14, DDX4, SS18, GNB4, CMC4, CLGN, LMNB1, IFT57, PTPN5, SLC1A6, CREB1, ERC1, CCM2, PTPRC, ATP5F1B, LEMD2, NDUFA3, HNRNPM, NLK, CYB5B, USP20, REST, XRCC6, SLITRK2, LRPAP1, LMAN2, NUBP2, RBM39, WIPF3, PDS5B, INA, ASAP2, RAB1B, NAT8, VAC14, CDC42EP4, UBE3D, DR1, PIK3R2, GET1, NUDT2, SLC25A23, EHBP1, SCAMP5, HSPA9, SRPK1, GJB1, TRH, SLIT2, MAU2, COL12A1, CLK3, ENTPD5, KNDC1, TGFBI, ASAP1, KRT18, RRAS, TBCA, ERH, WDR1, ALG1, RAB3C, C19orf12, ALDH9A1, CHD1L, HSPA1B, DAXX, ATP6V1G1, VIP, CD38, SLC2A13, DTNA, SND1, PABPC1, ALOX15B, DRD1, KLKB1, IGF1R, WDR82, POU2F1, TPM3, NEFH, APAF1, STAT6, HOPX, TNFAIP6, MED15, FSCN1, EXOSC6, PPP1CC, KCNAB2, LRRFIP1, SCRIB, SF3A3, EDEM3, CSE1L, MT-CO2, LARP1, FBLN2, GAS6, CISD3, MAP4, C1QA, HGS, HMGB1, GPRASP2, DLAT, HRG, SP100, MED8, PGAM1, NDUFA13, CCNY, TACC1, DNAAF2, PAK1, COPS6, ATP1B1, SERPING1, SUN2, ST8SIA4, COA3, BMI1, DNAJC1, PSMC1, PTDSS1, INTS1, RHBDL1, BAK1, WDR46, RPS6KA5, SNW1, ZMYM2, CUTC, CD81, APBB3, MBNL2, NUB1, IQGAP2, VAMP1, PDE1B, MECP2, ATP2A3, DAPK3, RAP2C, EEF1A2, EGFR, SUB1, EMC3, RPH3A, TFRC, NCKAP1, TMED2, CCT6A, PGD, RALGPS2, ARFGAP1, SST, TOMM40, ERCC4, MTHFD1L, SMC2, ENG, RAB13, ECT2, C1QC, CNBP, HMGN3, RPLP1, VPS39, THOC3, UBL4A, WDFY2, SRSF2, SETDB1, TTR, SART1, MICU1, MRPS18B, NPC2, ACSL4, SH3GLB1, MEX3D, NVL, NAA10, ZDHHC13, DNAJA1, ARHGAP18, RRAS2, SCAMP2, DCTN1, MINK1, RHEB, ITIH1, SPTAN1, H2AC20, MTF1, SLC6A9, HYOU1, SORBS1, MSMO1, S100A1, RASAL1, PHKA2, KPNA3, EHD1, PSMB1, NAF1, PDCD10, RAB6A, BAZ1A, PPID, CCT8, SIN3A, KIF5A, PRKCZ, CREBBP, STT3B, OTUB1, SMNDC1, RAB33B, MCM3AP, POLR2J, KCNK1, JOSD1, DNM1, DNAJC8, GNPNAT1, TRAPPC4, IFT54, DNAH17, ASH2L, FEM1B, NOL6, SLC4A8, CAMK2A, AIFM1, ATP1A4, SREBF2, DCXR, GOSR1, MIF4GD, CCDC88A, NBN, ILF2, TAF4, CNTROB, MMP15, SEC61A2, LATS1, CKMT1A, HAX1, ATP5MG, SVIP, MMRN2, ACTR2, NUP188, HNRNPDL, ACTB, NPTN, HBB, GET4, ARPC4, AHCYL1, AKR7A2, CD151, EEF1G, HSPBAP1, NDUFS3, SLC6A1, GPT, ATE1, CSNK2A1, SP1, RAB14, ATP6V1E1, RPL8, PKP4, DLST, CTLA4, HSP90AA1, MAP1LC3B, MYO1B, ALDOA, GALM, BAG1, PRKCG, NPY5R, PRMT5, DMXL2, GLA, PTPRM, PPP3R1, PRR14, TM9SF4, HDLBP, SRGAP1, MAP3K3, EEF1B2, ATP5PO, SLC8A1, DUSP19, AP2B1, KIF1B, PFDN6, PKM, CAMK2D, SLC16A7, VIRMA, CARS1, RAB4B, RBM17, VPS37D, APOC3, MCEE, RGS18, HTRA1, RAB36, SLC33A1, SH3BGRL3, RAP2A, PGPEP1, SEC61A1, PARVA, PEX11B, CMTM4, PDHA1, YWHAZ, BRIX1, RPL26, COPRS, EIF3C, DYM, PARVG, RPS4X, NDUFAF4, PPARA, ISG20L2, CHPT1, GSK3A, METTL3, PSMC6, IPO4, SNX8, MCHR1, SERINC1, CGN, LMO4, ARL1, MFN2, TRIP13, MCCC1, ADAMTS20, OPCML, DPP8, DLG3, PRRC1, MAGED1, GPM6B, UBE2A, NF1, S100A6, USP2, AGPAT1, ARHGAP24, SERF2, WDR45, KMT2D, AP2A2, EP300, VDAC3, MYL6, ACE2, ZNF687, SYT12, SV2C, STX12, ISG20, PSMG4, GJA1, NFYA, MTRF1, WBP4, MAN2A1, DYNC1I1, FHIT, PTDSS2, ADNP, LPAR1, REEP3, ITPK1, OGN, PDE1A, CALB1, ROCK1, NPEPPS, CCNK, DMAP1, ARF3, SEMA4F, HMGN1, BCKDK, SSH3, ABCB1, BZW1, FASN, DENND1B, RRAGD, GPI, TPM4, PIGS, PGK2, CKM, GNG11, KCNC1, AKAP8L, RHBDD2, RPS6KA2, TMA7, STAG1, GAD1, PSMD3, GAPDHS, NELFCD, CASQ2, CSRP1, ATL3, MAGOH, SRPRA, ASS1, SF3B4, DPP6, RNF2, NFASC, DPYS, UBE2G1, MCM7, POR, GLUL, ATP1B2, PPT1, TUBB6, EEF2, RPL7L1, MYL6B, RPL5, WIPI1, MANEA, NGEF, PECAM1, FLNC, MAP2K4, GPD2, VAPB, GNL1, RPL34, TRAP1, VCP, KRT79, BAIAP3, CLVS2, DGUOK, EPHB1, RNF20, S100A11, CD36, CRMP1, NME5, NUDT21, PGRMC1, AP1S2, GMFB, DTD2, PTRH2, PSMB2, GLRX2, SEMA5B, RAP1B, GOSR2, UFD1, APBB1IP, TTC19, C12orf57, IPO5, PI4KA, MRPL1, WDR6, PRPF40B, RAB11B, TPM2, SDCCAG8, COTL1, BAG6, YWHAE, ANAPC13, GNAQ, OSBPL1A, SOWAHC, LSM8, SERPINH1, MT-ND5, RCC2, SLC2A3, PHB2, HIP1R, BRD9, THOC2, H2AC18, DGKB, CD9, PRKAB1, NDUFS5, TJP2, PEX5L, YAP1, DOCK11, NCOR1, EFHD2, XPO7, ESRRA, COL4A1, RRH, ERO1B, NFIC, UBE2K, EIF3B, SMARCA4, HYPK, GNAT2, CLTC, RBFOX2, NIPA1, DUS2, SUZ12, BASP1, PBX2, SH3PXD2B, ABR, GTF2H3, CNR1, RPL22, PIP4K2C, HMGN5, PPIL1, CYC1, SELENOT, ROMO1, MRC1, TNPO2, ACSS3, NUP205, LGI1, GNAZ, HAP1, TPX2, SLC25A1, KDM5C, TNPO3, ARF5, STRBP, CD34, ALDH3A1, RCN1, LSM12, COPB2, BCAP31, MRPL43, TOMM5, THBD, KIFAP3, NFIB, IFT25, UBL5, TGOLN2, PDE10A, RRP8, SYNPO, SMARCAD1, ACTA1, EPPK1, NDUFB11, CSNK1D, RALA, EXOSC5, DDX3Y, DNAJB6, ACTN1, RHOT1, COX5B, TMEM9, NES, MTA2, ANXA7, ZNF592, MFSD6, C18orf32, TUBB4B, HDAC1, SUMO2, RPS21, SLC4A4, TFIP11, SCYL2, VDAC1, PSMA5, KRT76, PACSIN2, NPHP1, GOT2, STX8, GLTP, KANK2, SCOC, C1QB, PRDX3, KRT10, NOP2, PIN1, ZNF133, NEFL, RER1, EPB41L2, NDUFB10, PFKFB4, CTSA, NAAA, MBNL1, PSMB9, COX7B, SLC39A12, TUBA1A, PRKAB2, PSMA6, GNAI3, PTPRN2, RCAN2, ARL2BP, ITPR1, UTP23, PATJ, RAB6B, SGCB, SH3BGRL, GNB3, RPS6, EIF2S3, GM2A, INTS15, RPL30, NDUFB9, EPB41L1, MYCBP, ZNF675, CAPZB, PRKAR2A, SNCA, KCNIP2, GNA12, RBMX, DCAF7, PCLO, CST3, MAPRE1, F13B, FBXW2, ATP6V1D, AKT1S1, MYH1, MYH10, DDX55, MAP1LC3A, KIR3DL2, MED13, LRRFIP2, STARD7, GSTP1, PSEN1, PANX1, ITPKA, GNG4, SNAP25, ENO3, EEF1A1, MPC2, DPYSL3, CLNS1A, HSPA12A, ASPH, PGGT1B, PPP6C, PLXDC1, TMX4, RGS10, GNAT1, SLC25A11, TMSB10, LIMS1, GRB10, VARS1, DOCK6, INIP, SMARCA1, RAB11FIP5, PSIP1, RAC1, CHD1, AP3M2, CAPRIN1, RPL9, RUVBL1, ADD1, PSMG2, RECQL, CSTB, IER3IP1, NCOA6, HERC2, CD82, STK3, CACNA1B, PABPC4, CCT4, F8A1, SLC30A3, NUP93, GNAO1, CKAP2L, ASAH1, SH3D19, REEP2, ANKRD52, UBR5, CPB1, ABI1, APOM, RTN2, RPL35A, GH1, RNF40, SPTLC1, NDEL1, CHMP1B, SDHC, HBA2, RFX3, BMP2K, MINDY1, GDF15, DIRAS2, ATP6V1A, PTK2B, RGS7BP, SLC12A5, MATR3, POLDIP3, CDK5R1, PLCB3, CIT, TELO2, RPLP0, RPS13, PRRT2, EBNA1BP2, EIF2S1, DTYMK, CHTOP, GIGYF2, PPL, SRRM2, DNAL1, PURB, AKT2, STK11IP, CHRM4, COPS7B, RSPH4A, CARM1, HEATR6, ATG4B, PYGB, SCG2, MAL2, FADS1, GTPBP2, DYNC1I2, TMEM126B, FARSB, GKAP1, ARL6IP1, LIMA1, EXTL2, RAB12, KCNJ16, APOD, LAS1L, UQCRQ, UBE2D2, GRIN2A, RPL27, HDGFL3, SYNCRIP, NSD1, ZMIZ1, PRKACB, HSPA5, DTD1, ZHX1, CD47, CCT2, MICOS13, SAT2, ACLY, KPNA4, ZMPSTE24, LRRC7, PIP5K1C, CWC27, DST, LARP4, FABP5, SGCZ, PSMD1, ALDH1A1, ARHGEF6, COL4A2, RPL14, VIM, IKBKB, GRIN2B, RGS19, KIF21A, EIF1AX, UBA5, SAMM50, USP21, VAMP8, ACSL1, MICOS10, PPP2R1A, DPYSL2, NTMT1, DDB1, FUNDC1, H1-5, SEC11A, ANK1, CADM1, SBSPON, RAB1A, HMGB2, RPS3A, OXSR1, ADCYAP1, UNC13C, YWHAH, CWC15, PPP1R12C, VTA1, FMR1, HAUS7, TANK, NECAP2, SFXN3, EXOSC9, H1-10, TTI1, ARL6IP5, HINT1, PFKL, CETN2, SLC25A13, C1QBP, AKR1B10, NPM1, TEN1, MT-CO3, RPS7, SYVN1, PPP4C, ACAA2, KLC2, DOCK7, TNC, DIS3L, DDX52, RTF2, AARS1, TOMM6, GLUD1, TRIM23, HSPB1, PSD3, LMAN1, TWF1, C8G, MTX1, DLG4, DNTTIP2, UGDH, NRBF2, SHPRH, YWHAB, TDRD6, ADD2, OMP, SLC25A4, ZNF148, MRPS25, VWF, COMMD3, CTSC, DDX17, LUC7L2, DNAJC24, NCKIPSD, SUCLG1, STAM2, TERF2, TPD52L2, BBS9, H1-0, CERS2, APOC1, CTSH, NEU3, ADRM1, HIRIP3, HSP90AB1, POLR2A, KTN1, OPA1, SFXN5, WARS2, TRIM3, B3GNT3, SUCLA2, COPB1, HEATR3, CAPZA1, ERBB2, BAIAP2, TLR8, TMC6, SRP9, ENO1, DPY30, SASH1, UGT1A1, DNAJC13, DNAJC21, SH3GL1, CNTN1, LY6G6C, GDAP1L1, MYO6, ABI2, SOD1, SCARB2, ABCB4, SLC6A11, ZFP2, IL33R, USP9X, DDX3X, POLR2H, KLC1, GNG10, ST13, MAP2K1, AVP, PTPRA, ISG15, PIK3C3, SF3B6, H2AX, DGKA, SQSTM1, USP46, MOSPD2, EXOSC2, PPA2, ARHGAP21, AP5S1, ARPC2, EPRS1, ROR1, ZC3HAV1, KRAS, ATP4A, TCF4, FOLH1, HSPD1, TMEM177, RPN1, CWC22, COX7A2, COMMD1, EXOSC4, RPL18, ACADSB, H1-3, IDH3G, UMPS, PHF20, COL6A1, LRRTM4, SAE1, SPATA18, STK38, AKR1B15, RIPK2, SHH, TMEM43, RBM18, AP1G1, PDHA2, RAB15, MTCP1, KIF1A, STAB2, GEMIN7, CMAS, DNAJA2, SLC18A3, ARHGEF2, DDX10, RRAGC, H2BC9, SMARCC1, ATG9A, HSPB8, ITSN1, CHST12, CHD3, TUBA1B, NOSTRIN, P4HA1, ATP6V1C1, ACO2, CCDC88C, RASA1, ALPL, KDM5B, PLP1, EIF4H, THRA, NUP153, FOS, GADD45GIP1, ATP6V1B2, STX16, FHL2, PRPF3, HNRNPA0, BLOC1S3, URM1, NUDT7, RAI14, IFT20, KIF3A, HNRNPAB, LSM10, ATG101, HTT, CISD1, H1-1, IMPDH2, LSM5, GPN2, GUF1, MAP3K10, DNAJB1, POP7, ERGIC1, PRPF4, ARAP3, PPP3CB, BNIP3L, PTMA, CNP, NRP2, TBP, POLR2M, DES, PYGM, INTS10, PNPLA7, RARRES2, SYP, PTGS2, AP1B1, TRRAP, NIPSNAP2, SRSF4, GFAP, AP3M1, CMTM5, BNIP3, PSMC5, PSPC1, ITIH3, CSNK2A2, HCK, SEC23A, PGRMC2, APBB1, PSAP, CEPT1, PLIN3, ARF4, CAMK2G, GAA, UBE2F, MRPL13, MPHOSPH6, ZHX2, NFKB1, RPS6KA1, GNB2, EIF1, GANAB, TOLLIP, WAC, USP10, COX17, BOLA3, RPS19BP1, UBQLN2, ANP32A, ORM1, PPIB, U2AF2, KIRREL1, ELAVL3, SMARCB1, NRGN, ACAT2, LRFN2, MAP2K3, PACSIN1, NPLOC4, MYO5B, KIN, AMBP, NAPG, ETFB, CYSTM1, GRIK5, PABIR1, GTPBP4, NEU4, NEDD4, DHRS3, ZRANB2, PPARG, HAUS2, ADCYAP1R1, MED30, MRE11, DAPK1, FAM20C, NDUFA9, VAT1, DYNC1LI2, ARHGAP6, CFLAR, CLTB, GRIN1, PPIL4, RPS29, FAR1, LAMTOR5, PPP1CA, H1-4, TUBB1, BSN, BRD8, GRK2, VPS28, PLEC, PPIH, SYMPK, BOLA1, NUTF2, TPP1, MAP3K12, CCT7, RBM14, SNRPF, NACA, MCU, MRAS, MBP, BBS5, ACTG1, KIF2A, RAB5B, HK1, PPP3CC, ARHGEF28, PREP, ECHS1, RTN1, CYB5R3, GFER, TIMM23, CDH5, LDHB, KIF5C, EXTL3, RILP, CORO1B, BRD7, USP12, CDH12, SATB1, ELMO2, ACTA2, TIMP1, PPP1R11, RPN2, TUBB4A, STK4, ACTR6, FKBP2, NSF, GORASP1, HDAC8, PKLR, COPS3, AP3S1, RAPGEF3, HNRNPA3, PON2, PHF10, KCNA1, CMC2, PSMC2, ACTR1A, AQP4, DHX40, MIER1, MRPL20, CHRM2, PREB, ATP5PB, NOS1, TUBG1, TLE1, TRIM27, FXYD7, HPS6, SLC12A2, COA5, RPL18A, SIRT1, RPS28, TTC7B, TBC1D10A, ACADM, RPS14, MICU3, MTMR4, ABCC1, EIF3D, STXBP1, TXNDC11, PRDX2, COMMD4, SCAP, SFPQ, BTF3L4, RAB39B, QSOX2, ASB1, HOMER1, TRIP6, IPO7, GIPC1, COX10, POLD4, LIN28A, EBP, CALR, ACAN, SYT2, CFL1, UBE2W, PRKDC, BACE1, TGM2, PPP2R2D, NME1, NIPBL, DCTN2, EIF6, PSMD13, MRPL36, TMOD1, ATP12A, P4HB, TRMT61A, PRKRA, CLTA, TARDBP, NUCKS1, CUL2, RAD23A, SNRNP27, DGKE, MED29, CYLD, EIF3K, SPRY2, G3BP1, ACTR1B, GADD45G, IRF3, SNRPD2, PPP1R1A, NEUROD1, NEDD8, DAGLA, RAB11A, HPCAL4, SLC25A44, SYNJ1, LGMN, RPL7, H4C2, SURF2, GSTT2B, FBN2, ATP5ME, YBX1, RPS20, ZMYND8, ODF2, ZNF143, HMGA1, ARHGAP39, H3C10, TSG101, NDUFB1, LLGL1, AK3, IRGM, ZDHHC14, STING1, CACNG7, HACE1, HRH3, CCT5, RCE1, XPO1, PHB1, CELF1, RPS12, PICALM, TMUB1, ATP2A2, ODF2L, WDR12, SYCP1, CAMK4, CRY1, JAGN1, DDX5, SYNGR1, JUP, COX4I1, MSH3, TRIM2, SH3GL3, CDK5, LGI3, MBD2, SCAMP1, YWHAQ, TXNRD2, GNAI2, BCAR1, UBE2D3, TAC3, AKIRIN2, CLIP2, GNA13, GNL2, ASPSCR1, MYO18A, VDAC2, SUPT20H, MAN1A2, PC, FRRS1L, MOB1B, UBXN1, TIMMDC1, PER1, GRN, TMED4, KIAA0930, DBN1, MARCKSL1, PENK, AK5, SERBP1, CD59, PDCD2, TMED5, TP53I3, RPL6, SLC6A17, SRGAP2, FBL, CLIC1, IFT52, COX15, CBR1, C8orf34, CUTA, POLR1C, RPS24, MDH2, TNRC6B, RAN, RPL28, CORO1A, HSD17B10, NDUFS8, NAPA, PDCD4, ARNT2, SKP1, NUDT9, SDHB, MFGE8, PSMA4, CC2D1A, AHSA1, GNB5, ALAD, NFAT5, HIP1, ACAA1, MARK2, DBNL, GDI1, NCLN, DNAJB2, CKB, RNF38, PARL, SNRPG, TXNL4A, DENND10, ING5, CDH13, CNTNAP1, TMSB4X, AP3B2, KCNAB1, PYCR2, WIPI2, FIBP, ERC2, CNOT3, DBP, ACADS, MAP6, PCM1, CYP2S1, ULK2, YIF1A, KCNIP4, BRCA2, TAFA1, PDIA3, CNOT7, PPHLN1, FA2H, CAPNS1, SCN1B, EIF4E2, SRGAP3, RAB3B, NONO, ANKRD16, SLC1A2, RPS27, MDK, JPH2, CROT, IDH3B, MERTK, DGKZ, HSPA2, CHST2, HABP4, EPS15L1, TPR, TNIK, EXOC7, SLC3A2, DOCK8, GPSM2, SYPL1, HNRNPL, AFAP1, KANSL2, AHI1, CYP20A1, SUCO, GNG2, CEP63, UXT, KCND2, SSBP1, NAPB, SGK1, YME1L1, ELP1, RPP25L, HCN2, RALB, EPS15, PSMD2, HHIP, ROCK2, SSB, COXFA4, THY1, CRK, AMOT, PPP1R14A, MBOAT2, PPP1R9A, AP3D1, MMP3, GSTM5, ALDH2, SET, MAPK9, CTNNB1, SLC25A6, TEF, TMOD2, H4C1, PRKCB, RPL15, MYCBP2, RPS9, SLC17A7, PTEN, EFEMP1, FEZ1, EIF4G3, CNOT10, ARL2, MAP3K5, MRPL48, FTH1, GLRX5, LPIN2, ELAPOR1, PKD2, GSTZ1, DYNC1H1, SNRPA, ARL8B, MMACHC, ATP8A1, CAPN2, RNF115, LRIG2, GABRB1, DXO, PCBP1, MTHFD2, MEF2D, BDNF, NDUFB6, ARPC1A, PEPD, VPS35, DNALI1, RBM3, VPS54, AIMP1, MOBP, CPT1B, PTK2, TMA16, NTAQ1, ATP1B3, FCER1G, SRC, HADHA, LAMTOR1, SLC25A12, HSPA1L, BAG2, ARPC5L, FGFR1, PSMA7, EIF4A1, VAPA, IPO9, RRS1, MYL9, ARFGAP3, ZNF24, FADD, MED31
Column: jhd-11-jhd220538-s002.xlsx-Proteins_ID_d_by_assay-Protein
Caption: the functional consequence of the interaction. This Htt protein interaction data is compiled in **Supplementary Table 1**  Supplementary Table 1  Click here for additional data file

Paper: PMC9484122 (part 6 of 6)
